Source: Rummagene, which extracts columns of genes from supplementary tables. Genes are given as human symbols even where the study used another organism, and not in the table's order.

Genes (14): AFF1 CAPRIN2 CSNK1G1 DIP2A FXR1 LUZP1 MAPK1 MYLIP NIBAN1 PLEKHA3 RBL2 SIRPA SPTBN1 TSC22D2
Column: pgen.1002751.s017.pdf-0-CCND1
Caption: cell lines and pTRIPZ-MC1-mir-93 were confirmed with customized PCR array plates (Figures S15, S16, **S17**)  Validation of the 127 overlapped gene expression with customerized StellArray PCR array plate in pTRIPZ-MC1-mir93.(PDF)  Click here for additional data file

Genes (13): ARHGAP35 BICD2 DCBLD2 EPHA4 FURIN HYCC2 ITCH LIMA1 MAPK1 MPDZ MXD1 SKI TNKS2
Column: pgen.1002751.s017.pdf-0-BMPR2

Genes (13): ACBD5 ARHGAP26 EEA1 LPGAT1 OTUD4 PDE3B RYBP SLC30A7 SOX4 SRPK2 TMEM50B U2SURP ZFP91
Column: pgen.1002751.s017.pdf-0-E2F2

Genes (14): AFF4 ARID4B CALD1 CREB5 MEX3D NPAS3 PDLIM5 PTPRD SEMA5A STAT3 TANC2 TBL1X TNRC6B VANGL1
Column: pgen.1002751.s017.pdf-0-EZH1

Genes (13): ACTB AJUBA ANKIB1 CHAF1A CREBRF FGD4 KLHL28 LYST MECP2 MPDZ MXD1 SLC4A7 TCF4
Column: pgen.1002751.s017.pdf-0-HLF

Genes (14): ARHGEF10 B2M CERS6 FMNL3 HMGA2 KMT2C MAP3K8 NFAT5 NKX3-2 POLR3G RNF6 RPL13A TNRC6A ZNF532
Column: pgen.1002751.s017.pdf-0-JAK1

Genes (13): DUSP8 DYNC1LI2 MAP3K2 MAT2B NCOA3 NFIB RUNX1 SIRPA SLC9A2 TNRC6B ZFYVE16 ZNF148 ZNF800
Column: pgen.1002751.s017.pdf-0-SMAD5

Genes (13): AHNAK ELK3 EPB41 EPHA7 IRF2BP2 MECP2 OGA RAB12 RAPGEF2 RPS6KA5 TBL1X UBE2W ZBTB33
Column: pgen.1002751.s017.pdf-0-NPAT

Genes (13): ABHD2 AKT3 ATAD2 CDCA7 CEP57 EPHA4 FNDC3A LAMA3 LUZP1 MRTFB TACC1 TWF1 VANGL1
Column: pgen.1002751.s017.pdf-0-PKN2

Genes (13): BCL2L11 BTBD7 CHD9 FURIN HPRT1 KLF12 KLHL20 MKLN1 NFIB NHLH1 RAPGEF2 REEP3 RUNX1
Column: pgen.1002751.s017.pdf-0-RB1

Genes (13): EFCAB14 FNDC3B GXYLT1 PLAGL2 RAPGEF1 RPLP0 THRA TMCC1 TXNIP UNKL USP32 ZBTB44 ZNF148
Column: pgen.1002751.s017.pdf-0-RBL1

Genes (14): AFF4 CEP57 DIP2A DUSP8 FURIN MECP2 NPAT PDE3B RNF6 RUNX1 STAT3 TBL1X TXNIP ZBTB44
Column: pgen.1002751.s021.pdf-0-CCND1
Caption: cell genes were not knocked-down by mir-93 induction in the ALDH+ proportion of MCF7 (**Figure S21**)  Validation of the 127 overlapped gene expression with customerized StellArray PCR array plate in pTRIPZ-MCF7-mir93.(PDF)  Click here for additional data file

Genes (14): ABHD2 CSNK1G1 EEA1 ELK3 HPRT1 MAPK1 MPDZ MYLIP PKN2 POLR3G PTPRD RPLP0 SLC9A2 TCF4
Column: pgen.1002751.s021.pdf-0-BMPR2

Genes (14): ACTB EFCAB14 EPHA4 HMGA2 ITCH KLF12 LIMA1 MECP2 NFIB RB1 SEMA5A SPTBN1 TNRC6A U2SURP
Column: pgen.1002751.s021.pdf-0-E2F2

Genes (14): B2M EPHA4 MAT2B MKLN1 NCOA3 OGA OTUD4 RBL1 SLC4A7 TACC1 TANC2 TMEM50B TSC22D2 ZNF148
Column: pgen.1002751.s021.pdf-0-EZH1

Genes (14): ARHGEF10 CALD1 CHAF1A DYNC1LI2 FNDC3A LUZP1 MXD1 NFIB RAPGEF1 RAPGEF2 RBL2 RPS6KA5 SRPK2 TBL1X
Column: pgen.1002751.s021.pdf-0-HLF

Genes (14): AFF1 AKT3 ATAD2 BICD2 CREB5 EPB41 FURIN KLHL28 LPGAT1 LYST NFAT5 SKI THRA ZFYVE16
Column: pgen.1002751.s021.pdf-0-JAK1

Genes (14): ARHGAP35 BCL2L11 FXR1 KLHL20 MAP3K2 MAP3K8 MXD1 PDLIM5 RYBP SOX4 TMCC1 TWF1 ZBTB33 ZNF532
Column: pgen.1002751.s021.pdf-0-SMAD5

Genes (22): AHNAK ATG2B B4GALT1 BMPR2 EDEM3 ERC1 FOXN2 GABRA3 KAT6A MOB1A NFAT5 POU2F1 PSD3 RASL11A SF1 SMCHD1 SRSF4 TMEM33 TMPO TOR1AIP2 USP10 ZFR
Column: pgen.1002751.s026.pdf-0-Unnamed_0
Caption: the 2,000 genes downregulated at least two-fold upon DOX treatment in the ALDH+ population (**Table S1**)  Downregualted probe set in ALDH+ population from DOX vs. ALDH+ population from CTRL.(PDF)  Click here for additional data file

Genes (26): AHNAK2 BOD1L1 CERS6 DYNC1H1 ERC1 GAS2L3 HM13 KMT2A NASP NAV1 PDS5B PKN2 PRKAB2 PTPRA RASA2 SCYL2 SLC39A6 SYNE2 TET2 TFAP2A TPR UBN2 WASF2 WASL ZCCHC7 ZNF148
Column: pgen.1002751.s026.pdf-2-THAP6

Genes (30): ADAMTS9 ALKBH8 ARF1 ATF7 BAZ1B CCNK DST H1-3 IGF2BP2 JMJD1C KNL1 LRRC8B MAP3K1 MBNL2 MET METTL16 NF1 NPAT PIK3CB PTAR1 PTPN12 RDX RNF6 SAMD9L SERPINE1 SLAIN2 SRRT SUCLG2 TOX4 ZNF609
Column: pgen.1002751.s026.pdf-3-ZEB1

Genes (30): AFF1 ARFIP1 ARID5B ASH1L CHD7 COIL CRCP DIAPH1 HECTD1 HIPK2 JAK1 KAT6B KIRREL1 MBTD1 NPIPB3 PLPBP PPM1A QSER1 RAD21 SNX19 SP1 SRRM2 TCF20 TFPI TMEM106B TPM1 TRPM7 USP42 ZBTB43 ZNF496
Column: pgen.1002751.s026.pdf-4-Unnamed_0

Genes (31): ACAP2 APLP2 BLOC1S6 CPEB4 CTNNA1 ECT2 ELAC2 ETV5 FAM111B G3BP1 HIPK2 KAT6B KMT2A LMAN1 LMO7 LNPK NAA15 NBAS OTUD4 PDGFA PTPRG REL SMG1 SREK1 TENT2 UFL1 VAPB WASL ZBTB43 ZFP91 ZNF493
Column: pgen.1002751.s026.pdf-5-PLK4

Genes (27): CSNK2A1 DHX29 ESCO1 FGFR1 JMJD1C KAT6B KIF1B MRTFB NF1 NIPBL NUP50 PLPP3 RAB11B RAB18 RB1 RBBP4 SINHCAF SKIL SLC38A1 TAF11 TFAP4 THUMPD3 TLK1 VEZF1 YTHDC2 ZC3H11A ZSCAN23
Column: pgen.1002751.s026.pdf-6-SMC1A

Genes (29): AGPAT3 ANKRD11 ARHGDIA ASPM CALD1 CSPP1 EPB41L2 ETV5 FANCM FBXO11 FNDC3A HS6ST3 IGF1R KRAS LARP4B LNPEP MPHOSPH9 NFIX NRP2 PDLIM5 PHACTR2 SYMPK TM9SF3 TWF1 UBN2 USF1 UTP14A ZBTB35 ZNF678
Column: pgen.1002751.s026.pdf-7-NCOA3

Genes (29): ACTR2 BCL2L11 CAMSAP1 CDCA2 CDK9 DDX24 DHX9 DST EIF3C EPRS1 GATAD1 HECTD4 HIP1 INO80D KANSL1 KYAT1 MSI2 NFIC RAB35 RO60 RSF1 SRSF4 TAF15 TANC2 TNRC6B TRA2A TRAPPC13 UBE3B USP1
Column: pgen.1002751.s026.pdf-8-Unnamed_0

Genes (28): BICD2 CEP57 CTSB DDX17 DYNC1H1 ESCO1 ESCO2 FBXO32 GCM1 GJC1 INO80D IQGAP1 LARS1 LATS1 N4BP2L2 NCK1 RAB12 RIF1 SETD5 SLC26A2 SLC30A7 SRPRA TASOR2 TBL1X TMED8 TWF1 ZMYM5 ZNF12
Column: pgen.1002751.s026.pdf-9-Unnamed_0

Genes (28): ABCC4 AGFG1 BUB1 CAPN2 CCDC15 CDCP1 CEP350 CSNK1G1 DLG1 EHMT1 FBXO32 G3BP1 HLA-DOB HRH1 KLHL27 LEPROT LIFR N4BP2L2 PAPPA2 PCM1 PLEKHA3 RAB7A SRRM2 TRIM4 TSLIG3A YY1 ZKSCAN1 ZNF621
Column: pgen.1002751.s026.pdf-10-Unnamed_0

Genes (24): ARHGDIA ATAD2B CSGALNACT2 DOCK9 FAM171B FRYL GATAD1 HACD3 HECTD1 HIPK2 HNRNPD IL1R1 MATR3 NFIX P4HB PPTC7 RABL6 RHOBTB3 SLC16A7 SPAG9 SUPT6H SYNE2 USP34 ZNF22
Column: pgen.1002751.s026.pdf-11-SMAD5

Genes (30): AFF4 ASXL2 BAG4 CAPRIN2 CBX5 CDC42BPA DDI2 DTWD1 EIF5B FOXO1 HELLS HMGA2 HPGD IL6ST LSM14B MTUS1 NCOA3 OSBPL11 PBRM1 PHF12 PLPBP PPP4R3A PRRC2B RAPGEF2 SGO2 SLC9A2 TBL1XR1 ZBTB38 ZNF12 ZNF160
Column: pgen.1002751.s026.pdf-14-Unnamed_0

Genes (34): AKAP1 ALYREF AR ARID4B CDK9 CPD CSNK1A1 DYNC1H1 ECPAS EWSR1 GADD45B HMGA1 HYCC2 ITCH LRRFIP1 MBNL1 MFHAS1 MORN1 PKN2 POU2F1 PPIA RASA2 RASAL2 SAMHD1 SMG7 SP3 SSBP1 TGFB1 TMEM178A TPR VPS37A YY1 ZBTB40 ZNF264
Column: pgen.1002751.s026.pdf-15-SYMPK

Genes (30): ACTB AGGF1 ALPK2 ARHGEF28 ATF5 ATP1A1 ATRX CIDEB CPLANE1 DCAF7 FAF2 FN1 G2E3 GTF2I INO80D MDM2 NAA15 NEK6 NUP58 OGA PLEKHA1 PLPBP SREK1IP1 TCAF1 TMEM97 TTC39B UHMK1 USP2 USP9X VPS35
Column: pgen.1002751.s026.pdf-17-LOC641298

Genes (26): ATE1 BICD1 BTBD7 BTG1 CAMSAP1 CLDN10 DCAF13 DCAF7 DLG1 EP400 FNBP4 FNIP1 KIDINS220 LPP MLLT10 NEK3 NSD2 NUDT3 SFSWAP SRGAP1 SUPT16H TRIO U2AF1 UHMK1 USP12 ZSCAN32
Column: pgen.1002751.s026.pdf-18-DYRK2

Genes (28): ABI2 ACBD3 ARHGEF10 CCT8 CDC14A CNOT4 CPEB4 CREBRF CYB5R3 DCAF8 DEGS2 DIPK2A EP400 ETS1 EVI5 FOXO1 GNAS GTF2A1 HELLS MDM2 MGA NSMAF RBMS3 TEAD1 TGFBR1 TULP3 UHMK1 VTI1A
Column: pgen.1002751.s026.pdf-19-MSI2

Genes (28): ASH1L B4GALT1 CENPN CEPT1 CYCS ENC1 ENTREP3 FBXO45 GTSE1 HSPA4 MCM8 MYRF NFE2L2 NOLC1 PLEKHA2 PRPF6 SECISBP2L SIKE1 SKI SOX4 TBCD TMED2 TMED4 TMEM47 TUT7 ZFP36L1 ZNF532 ZYG11B
Column: pgen.1002751.s026.pdf-20-RBM6

Genes (30): ALYREF BMPR2 CDV3 CEP295 CEP57L1 EDNRA EIF4A1 FBXW2 IL7R LPP NIBAN1 PBRM1 PCYOX1 PDE3B PHF3 RASEF RASSF8 RBM33 SETD2 SKI SKP2 SNRPN SOWAHC SP1 TLK2 TSC22D2 VPS13B WNT6 ZCCHC7 ZNF430
Column: pgen.1002751.s026.pdf-21-PUM1

Genes (30): AHNAK APC ARHGAP35 BICD1 CALD1 CASP8 CRLS1 DHX57 FKBP8 FUS ITPRIPL2 KLHL42 MBNL2 MLLT10 MUC4 NFE2L2 NOL9 NUP58 PBRM1 PID1 PRKCI RAB3GAP2 RNPC3 SLC39A14 STK24 TAF2 TRPM7 TTLL5 ZMAT3 ZNF814
Column: pgen.1002751.s026.pdf-22-Unnamed_0

Genes (28): ANTXR2 ARID4B B4GALT1 BCLAF1 CHAF1A CPD EIF4G3 ERCC6L2 FUT8 GNA11 HIP1 LTN1 MED31 NAA15 NRIP1 NXT2 PRR14 QKI RAPGEF2 SART3 SIRPA SMG7 TCF4 TMED8 TTC27 URB1 ZNF551 ZNF644
Column: pgen.1002751.s026.pdf-25-Unnamed_0

Genes (32): ARHGEF12 ATN1 CAMSAP1 COL12A1 DSEL FBXW2 FCHO2 FLYWCH1 IPO8 KLF12 LCA5 LRRFIP2 LYST MARCKS MEX3B MSI2 PIP5K1A PPP4R3A PTPRD QKI RANBP2 RIMOC1 SLC26A6 SPIN1 STK3 SUV39H2 TAF1 TPR TRIM13 TRIM23 YWHAH ZBTB38
Column: pgen.1002751.s026.pdf-26-CSDA

Genes (34): B3GALNT2 BICD1 CCNC CCNT1 CLASP1 DCAF16 ELP2 FAM76B FNDC3B HADHA HNRNPL HTR2B LIMS1 MCAM MUC3A NFATC2IP NFIB NLN PDLIM3 POLR3G RC3H2 REEP3 SEC14L1 SF3B1 SLC35G1 SLC4A7 SNAP23 TBC1D2B TMF1 TUG1 USP13 USP16 YTHDC1 ZCCHC2
Column: pgen.1002751.s026.pdf-27-LOC286109

Genes (31): ACTR2 ANKLE2 BSG CAVIN1 CCDC136 DDX6 DHX36 EGFR EXPH5 GPALPP1 KBTBD2 LPGAT1 MTUS1 NEK1 NPR3 PCNX4 PDE4DIP PEX5 RBM5 SCAMP1 SEC22C SETX SH3D19 SLIT1 SRGAP1 SRRM1 TAF13 TGS1 TMCC1 UBE2W WAPL
Column: pgen.1002751.s026.pdf-28-FLJ41757

Genes (30): CCND1 CDK13 CDK2 CLCN3 CLIC4 DLX1 ELF1 H1-4 INO80D KDM4B LARP1B LDAF1 LMAN1 LRP12 MAT2B METTL26 MTG2 NUP88 PAGR1 PHKA2 PPFIBP1 PRPF40A PTPN11 RAB12 RNF145 SLC35F3 SRRM2 U2SURP USP25 ZMYM5
Column: pgen.1002751.s026.pdf-29-TRPM7

Genes (31): AKAP10 ARHGAP21 ATP6V1A BCL6 CAAP1 CLASP2 DIP2A DPP9 ETS2 FNTA ILRUN ITPRIPL2 KLF13 KLF6 KMT2A MAP2K2 NEK1 NPAS3 PHLDB2 PNPLA2 PPA2 PSMD7 SCAF4 SCAMP1 SMAD5 SNX13 SRGAP2C STK4 YWHAZ ZBTB38 ZNF275
Column: pgen.1002751.s026.pdf-30-GOLGA4

Genes (22): ABHD2 CADM3 EIF5B FAM120A ITCH JADE1 KMT2A MAP3K2 MARF1 MBNL2 MICAL2 SCARB2 SNX1 SRSF6 TENT2 TIPRL TNKS TTBK2 UNKL ZDHHC17 ZNF207 ZNF317
Column: pgen.1002751.s026.pdf-31-NBPF10

Genes (28): ACBD5 AK9 CLSTN3 CXCL12 DCBLD2 DNASE1 EFCAB14 IL6ST ITGA9 MATCAP1 NEK8 NUB1 ORMDL1 PLEKHG4B PLXNC1 PRKD2 RBM41 SCLT1 SERPINE2 SLC17A5 SLC1A4 TCF3 TCF7L2 THBS1 TMEM50B USP25 ZBTB33 ZFYVE16
Column: pgen.1002751.s026.pdf-32-FLJ33630

Genes (29): BBX DCAF7 FAM13A FGD4 FIG4 FURIN GOPC LMLN MAN1A2 MRPS5 NEK1 PDS5B PLEKHA3 RFTN1 RNPC3 SECISBP2 SLC2A13 SPDYE1 SPEN SPTBN1 STAG2 STK4 TCF4 TMEM138 TOB2 TRA2B VAMP1 WSB1 ZNF800
Column: pgen.1002751.s026.pdf-33-FKBP5

Genes (31): ATP11B BMPR1B BMPR2 CAVIN1 CCNF CEP104 CMTM6 DNMT3A ELK3 GLYR1 GNA13 GNG12 GTF2IRD2 JAK1 KMT2C LSM12 LYPLA1 MTBP PITHD1 RBM26 RBM8A RNF13 SCARB1 SCARB2 SGMS2 SIKE1 TGS1 TMEM50B TMTC1 TRA2A UBE4B
Column: pgen.1002751.s026.pdf-34-Unnamed_0

Genes (34): ADD3 AFF4 ATG16L2 BBX CEP250 CHD1L CIMAP1B CYBB DDX46 EBF1 FBF1 GSTCD H1-2 HLF ITGB1 LTN1 MAP3K8 MAP9 MAPK8 MNT MTSS2 MYLIP MYSM1 NAA25 NISCH NUDT3 OTUD7B PDIA4 TCF4 TRAM2 TRERF1 TRIM11 TRIP11 ZMYM2
Column: pgen.1002751.s026.pdf-35-DDX60L

Genes (32): ANKRD11 ATM CD44 CHD6 CNN3 CNST ENOX1 ESYT2 FAM184B GBP1 GRB10 IL6R ITGA6 LPCAT2 MCAM NAA16 NELL2 NFAT5 PATZ1 PDPK1 PIM1 PRRT1 PRTG SEMA6D SMC5 SORD SPAG9 TFRC TIMELESS TLE1 TTC3 TUT7
Column: pgen.1002751.s026.pdf-36-THOC2

Genes (31): AFG2A BAG2 C6orf62 CMIP CREB5 DBT DCBLD1 DPF3 EPHA4 EPHA7 EWSR1 GNAS GOLIM4 KDM6B KLHL3 MAP4K4 NCKAP1 NFIA OSBPL7 PAGE1 PHKG2 RAPGEF3 RSF1 SLC6A6 SMAD5 SOCS1 SPACA6 TEAD4 TMED2 UGGT1 ZNF420
Column: pgen.1002751.s026.pdf-38-ATF3

Genes (33): ANKRD36B AP4E1 AP5M1 BACE1 BMAL1 CACNA1I CEP70 CHD9 DCAF10 FAM168B GSPT1 HEMK1 HNRNPU KDM4B KMT2E LUZP1 MAPK1 MYLIP MYO9B PIK3C2A PXK RAPGEF1 RIOX2 RNASEH2C SEMA5A SS18 TACC1 TBL1XR1 TPCN2 UBE4B VANGL1 ZCCHC24 ZNF302
Column: pgen.1002751.s026.pdf-39-Unnamed_0

Genes (31): ABAT ACAD9 ANK3 ARNT ATP2A2 CEP89 CIAPIN1 CTC1 DNAJC14 GNL1 IFT38 IL6ST KCTD12 LRCH3 NLRC5 PICALM RAB5A RASGRP2 RSL1D1 SAMD9 SETBP1 SNCG TEAD1 TEAD4 TEX29 TMCC1 TRUB1 VAMP1 YY2 ZKSCAN1 ZNF146
Column: pgen.1002751.s026.pdf-40-CASP4

Genes (33): AP1S1 ASPH BCL7A CDCA7 CMTM4 CNST EFHC1 EPB41 GGT7 HDAC9 IL27RA KATNIP KCNE4 KDM5A MBD1 MET MXD1 NCS1 PCNX3 PI4K2A PLPBP PRPF38B PRRC2C PVR RAP2A RGS6 SIPA1L2 TNKS2 TRIM26 TRIM38 TRUB1 TSC22D3 UBXN7
Column: pgen.1002751.s026.pdf-41-COLQ

Genes (27): ACER3 AGT AURKB COA1 DERL1 DMPK FUCA1 GRK3 HIPK2 KLHL8 MAP2K2 NKX3-2 NUDT12 PBXIP1 PPP1R2 PREP RARG RBBP4 SDAD1 TNFRSF10D TNRC6B TRIM23 VPS50 WDR1 YBX3 ZNF10 ZNF589
Column: pgen.1002751.s026.pdf-42-Unnamed_0

Genes (32): AFF1 AFF4 ANTXR2 AP1S1 BCOR BLTP1 CAMK2D CHST11 CMIP CNPY3 COG1 DMPK EPPK1 EYA3 ITGA8 IVD LIMA1 MAZ MGRN1 PREP PTPN9 RPS6KA5 RTN4 RUNX1 SNRNP40 SRPK2 TENT4B TFDP1 TNFRSF9 TXNIP VEPH1 ZNF214
Column: pgen.1002751.s026.pdf-43-SLC22A23

Genes (33): ADGRA3 ANTXR2 ARHGAP24 ATAD2 DTWD1 DUSP10 EVA1B FXR1 GSPT1 LBH LMCD1 LNPEP MAGT1 MED23 MST1 NAA16 NUCKS1 PDE4DIP SEC63 SEMA3C SIKE1 SLC35D1 SMARCA4 SMARCB1 SNX29 SP1 ST7 TMEFF2 TOB1 TRIM23 TTBK2 TXLNG WDR4
Column: pgen.1002751.s026.pdf-44-ZNF589

Genes (29): ACER3 ANP32A ARHGAP26 BHLHE41 BTN3A1 CGAS DUSP8 EFCAB14 ENTPD4 EPHB2 H2AC14 IFNAR2 IL24 LPAR1 MAPK8 MBD4 NGB PMAIP1 PRICKLE2 RBL1 RCAN3 RFFL SAFB SEC31B SKIL SPOCD1 SREBF1 TRAF4 ZC3H15
Column: pgen.1002751.s026.pdf-45-FBXL18

Genes (31): AASDH AFF4 AJUBA AKT3 APH1A ATP2C2 CHD4 DNAJB5 EEIG2 FFAR1 FLYWCH2 GART GBP1 GOSR1 H4C2 HS6ST1 ILF3 MKLN1 NFATC4 NPEPL1 NUP62 PBX1 PCED1B RNASEH1 SC5D TAC3 TGFBRAP1 TTC39B ZBTB44 ZFAND6 ZNF652
Column: pgen.1002751.s026.pdf-46-LRRK2

Genes (30): ABHD5 ATF7 BLOC1S5 C21orf91 CAPS CD47 CNTRL CREB1 DDX3X HILPDA HOXA11 HSPA12A IGSF11 IQGAP3 LAMA3 LPAR2 MECP2 MTCP1 MTRFR NEK6 NRP2 PDE7A PPP1R10 RSRC1 SDC3 TAF4 TMEM44 TNIK TNRC6A YIPF6
Column: pgen.1002751.s026.pdf-47-RFX7

Genes (31): BACE1 C1orf116 C21orf91 CYTH4 DCBLD2 DIO2 EARS2 ELMO2 FUBP3 GNA11 INO80D ITPR2 KLHL28 KYAT3 LAMA4 LRCH3 LTB4R MTSS1 NCOA2 NHLH1 PRPF4 SLAIN2 SPG7 STIP1 TAMALIN TMTC3 TRPM3 TSPAN10 WDR1 ZBTB43 ZNF285
Column: pgen.1002751.s026.pdf-48-Unnamed_0

Genes (11): ALPK2 ATP6V0D2 CSMD1 HPGD LPP SAMD9L SKIL SRSF4 TTC39B TTLL5 ZCCHC7
Column: pgen.1002751.s028.pdf-0-NID2
Caption: In contrast, only 352 genes were significantly downregulated by DOX in the ALDH− population (**Table S3**)  Downregualted probe set in ALDH− population from DOX vs. ALDH− population from CTRL.(PDF)  Click here for additional data file

Genes (16): ATP6V0D2 BOLA2 CDC14B DCAF7 FANCA HMGCL HPGD MEF2C NPAS3 NPIPB3 NUB1 PPP2R5C RBM6 SOD2 SRSF4 TTC39B
Column: pgen.1002751.s028.pdf-1-Unnamed_0

Genes (11): ANTXR2 CAMSAP1 FYB1 HMGA2 HTR2B LRRC8B LRRTM2 MEF2C TES TMEFF2 ZC3H6
Column: pgen.1002751.s028.pdf-2-Unnamed_0

Genes (12): ADGRG1 ARHGDIA ARHGEF10 CLNS1A CSMD1 FBXO32 KCNH5 LARP4B LURAP1L MAMDC2 POLQ RAB8B
Column: pgen.1002751.s028.pdf-3-Unnamed_0

Genes (14): C21orf91 CAMSAP1 CNOT6L CYBRD1 EFCAB14 FOXO1 HMGA2 KANSL1 SETBP1 SLC7A1 SYNJ2 TENT2 ZFAND6 ZNF658
Column: pgen.1002751.s028.pdf-4-Unnamed_0

Genes (11): AREG AVL9 BLID CYP21A2 FUCA1 PDGFRA RALGAPA2 SLC35D1 STT3B TACR1 U2SURP
Column: pgen.1002751.s028.pdf-5-Unnamed_0

Genes (24): AKAP10 ARHGDIA BLTP1 C21orf91 CCDC82 CCL26 CHAF1A CRLS1 ENOX1 FBXO32 IGFBP3 KLF11 KMT2A NFIX NSMAF POLR3G RAB8B SORBS2 SYNE2 TAMM41 TMEM267 TRA2A TUBAL3 VTI1A
Column: pgen.1002751.s028.pdf-6-Unnamed_0

Genes (9): ARHGEF10 EPHA4 EPHA7 FNDC3B FURIN RYBP TCF4 TNRC6B ZNF148
Column: pgen.1002751.s016.pdf-0-CCND1
Caption: pTRIPZ-HCC1954-mir-93 cell lines and pTRIPZ-MC1-mir-93 were confirmed with customized PCR array plates (Figures S15, **S16**)  Validation of the 127 overlapped gene expression with customerized StellArray PCR array plate in pTRIPZ-HCC1954-mir93.(PDF)  Click here for additional data file

Genes (10): AFF4 CAPRIN2 CREBRF HMGA2 LAMA3 MKLN1 SRPK2 TMCC1 UBE2W ZFYVE16
Column: pgen.1002751.s016.pdf-0-BMPR2

Genes (10): CREB5 DIP2A LUZP1 MPDZ NCOA3 NHLH1 RAPGEF1 RPL13A TNKS2 ZBTB33
Column: pgen.1002751.s016.pdf-0-E2F2

Genes (10): ACBD5 AFF1 BTBD7 CEP57 MAPK1 MXD1 PLAGL2 RPS6KA5 TNRC6A ZNF800
Column: pgen.1002751.s016.pdf-0-EZH1

Genes (10): AKT3 ARHGAP35 HPRT1 MAPK1 MAT2B RAB12 RNF6 U2SURP UNKL VANGL1
Column: pgen.1002751.s016.pdf-0-HLF

Genes (9): BCL2L11 EFCAB14 FGD4 PDE3B PLEKHA3 RAPGEF2 SLC9A2 TANC2 VANGL1
Column: pgen.1002751.s016.pdf-0-JAK1

Genes (10): ARHGAP26 ATAD2 CERS6 CHAF1A MECP2 MPDZ PTPRD REEP3 TSC22D2 TXNIP
Column: pgen.1002751.s016.pdf-0-SMAD5

Genes (10): ACTB CSNK1G1 GXYLT1 KLHL20 MXD1 NFAT5 NPAS3 SIRPA TACC1 ZFP91
Column: pgen.1002751.s016.pdf-0-NPAT

Genes (10): AJUBA ARID4B B2M IRF2BP2 ITCH LPGAT1 MAP3K2 NFIB SIRPA ZBTB44
Column: pgen.1002751.s016.pdf-0-PKN2

Genes (10): ANKIB1 CDCA7 DYNC1LI2 FMNL3 HYCC2 MYLIP PDLIM5 TBL1X THRA TMEM50B
Column: pgen.1002751.s016.pdf-0-RB1

Genes (8): ABHD2 CALD1 EPB41 FXR1 KMT2C LIMA1 MECP2 RAPGEF2
Column: pgen.1002751.s016.pdf-0-RBL1

Genes (9): FURIN KLF12 LYST MEX3D OTUD4 POLR3G TNRC6B TWF1 USP32
Column: pgen.1002751.s016.pdf-0-RBL2

Genes (8): AHNAK EEA1 MAP3K8 NFIB NIBAN1 RUNX1 TBL1X ZNF148
Column: pgen.1002751.s016.pdf-0-SKI

Genes (9): DCBLD2 DUSP8 KLHL28 LUZP1 MRTFB NKX3-2 OGA RPLP0 SEMA5A
Column: pgen.1002751.s016.pdf-0-SOX4

Genes (9): BICD2 CHD9 ELK3 FNDC3A RUNX1 SLC30A7 SLC4A7 SPTBN1 ZNF532
Column: pgen.1002751.s016.pdf-0-STAT3

Genes (13): ARHGAP26 ARHGEF10 ATAD2 BTBD7 FNDC3B HYCC2 MXD1 NFIB NIBAN1 PTPRD SKI TBL1X TMEM50B
Column: pgen.1002751.s015.pdf-0-CCND1
Caption: in pTRIPZ-SUM159-mir-93, pTRIPZ-HCC1954-mir-93 cell lines and pTRIPZ-MC1-mir-93 were confirmed with customized PCR array plates (**Figures S15**)  Validation of the 127 overlapped gene expression with customerized StellArray PCR array plate in pTRIPZ-SUM159-mir93.(PDF)  Click here for additional data file

Genes (12): ABHD2 ACTB CALD1 CAPRIN2 DCBLD2 KLHL20 NPAS3 OGA RNF6 SOX4 UNKL ZFYVE16
Column: pgen.1002751.s015.pdf-0-BMPR2

Genes (13): AJUBA B2M FNDC3A KLF12 LYST MEX3D PLEKHA3 SLC30A7 SLC9A2 STAT3 TNKS2 ZBTB33 ZBTB44
Column: pgen.1002751.s015.pdf-0-E2F2

Genes (12): ACBD5 CEP57 DYNC1LI2 FMNL3 FURIN MAP3K8 MECP2 MPDZ MYLIP TCF4 TNRC6B ZNF148
Column: pgen.1002751.s015.pdf-0-EZH1

Genes (12): CREBRF DUSP8 EPB41 HMGA2 HPRT1 LIMA1 LUZP1 NKX3-2 TACC1 TMCC1 VANGL1 ZFP91
Column: pgen.1002751.s015.pdf-0-HLF

Genes (12): ARID4B BICD2 DIP2A EFCAB14 ELK3 FGD4 NCOA3 NFIB OTUD4 RPL13A RUNX1 TWF1
Column: pgen.1002751.s015.pdf-0-JAK1

Genes (12): ANKIB1 CERS6 EPHA4 EPHA7 MAPK1 RPS6KA5 RUNX1 RYBP TBL1X THRA TSC22D2 ZNF800
Column: pgen.1002751.s015.pdf-0-SMAD5

Genes (12): AFF4 AKT3 FXR1 KLHL28 KMT2C LAMA3 MKLN1 MXD1 RAB12 RPLP0 SIRPA U2SURP
Column: pgen.1002751.s015.pdf-0-NPAT

Genes (12): BCL2L11 FURIN IRF2BP2 LPGAT1 MPDZ NHLH1 RAPGEF1 SPTBN1 TANC2 TNRC6B VANGL1 ZNF532
Column: pgen.1002751.s015.pdf-0-PKN2

Genes (12): AFF1 AHNAK CDCA7 CHAF1A EEA1 EPHA4 PDLIM5 PLAGL2 REEP3 TNRC6A TXNIP ZNF148
Column: pgen.1002751.s015.pdf-0-RB1

Genes (12): ARHGAP35 CSNK1G1 GXYLT1 MAPK1 MAT2B MECP2 MRTFB NFAT5 RAPGEF2 SEMA5A SRPK2 UBE2W
Column: pgen.1002751.s015.pdf-0-RBL1

Genes (11): CHD9 CREB5 ITCH LUZP1 MAP3K2 PDE3B POLR3G RAPGEF2 SIRPA SLC4A7 USP32
Column: pgen.1002751.s015.pdf-0-RBL2

Paper: PMC3369932
